Paper: PMC11278293
Gene lists read by software from the paper's tables and supplementary files (Rummagene). Names were converted to human gene symbols, whatever the organism studied; row order is not kept.

Column: mmc2.xlsx-Feuil1-Approved_Gene_Symbol; mmc2.xlsx-Feuil1-Ensembl_Gene_ID
Genes (570): ZNF423, MITF, CFHR1, WASHC5, ABCB4, FTL, POLR1D, MBD4, SLCO2A1, ROBO1, PLEKHM1, NALCN, CFB, DSTYK, RHO, SAG, GJB3, IFNGR1, GNAT1, GJB6, JPH2, CLCN7, POLRMT, AFP, GCK, CDH23, AP4E1, PPP2R3C, IFIH1, KIF1A, GJA1, GRIA1, AARS1, DIAPH1, FOXL2, PAX4, PLCD1, MME, SDHD, CRYAB, GRHL2, FSHR, ADRB3, COL3A1, DLX5, DEPDC5, CPT2, MYO7A, EPB41, CLCN1, ERBB3, F12, PTH, CFHR3, MSH6, MYL3, GHSR, GRM1, EIF2AK2, KRT14, BRCA1, F5, ANK1, CFH, POGLUT1, FAR1, EDAR, SLC5A7, KIDINS220, SETX, RHAG, SLC12A5, FGFR3, PTPRQ, GJB2, MAPT, WNT10B, FBLN5, PPOX, LTBP3, ATR, RLBP1, OPA3, COQ2, ADCY5, C3, CHRNE, OPLAH, SEC23A, UROD, IMPG2, MYO6, KCNMA1, CACNA1D, ELOVL1, ERLIN2, MPO, SERPINC1, DNAAF4, EVC, TBXT, FREM1, FIG4, BRCA2, RBP4, BMPR1B, COL17A1, ATP6V1A, COL4A4, NUS1, CSF3R, IL6, AFG3L2, MPZ, ATP1A2, SLC4A1, COL9A2, ZNF408, PITX3, PRPH2, EDN3, NEK1, TNFRSF13B, TIA1, POU1F1, CHRND, MAT1A, POLR3B, ATP2B2, KLHL7, ITPR3, PIEZO2, TERT, ACOX1, DHTKD1, ESR1, METTL13, HNMT, RYR1, APOB, REEP2, GCNT2, IGF1R, STIM1, GNE, ABCA1, SQSTM1, CLCN3, KRT83, TMC1, ACTL6B, SASH1, PLEC, UCHL1, CRYAA, POLE, RNF170, POMC, WNT1, RP1, HK1, CHRNB1, NEFH, COL4A3, CHRNA1, KNG1, JUP, SPR, SLC26A8, PDE6B, SERPINA6, ABCA4, HESX1, EGFR, MYH2, SLC5A2, ATP8B1, WFS1, ABCC6, HNF1A, TNXB, HTT, TNNI3, ATP5F1A, POMP, DHDDS, SLC3A1, TLR3, MYBPC1, CSF1R, ALG8, DNA2, SCN9A, TPM3, STUB1, DEAF1, LZTR1, WNT10A, PNPT1, MATN3, DSC2, OPTN, TUBB8, EGR2, GATM, CAMK2A, DES, SPINK1, TNFRSF11A, CASP8, TOR1A, COL11A1, SERPINE1, UGT1A1, MMP13, ELP1, SH3TC2, RPE65, HOXA2, F2, STAT5B, MVK, MDM2, EDNRB, F13A1, RRM2B, RDH5, SOHLH1, HSPA9, TSHR, KRT5, EDARADD, NLRP1, MET, COL6A3, NPPA, ACO2, AQP2, SAMD9, THSD1, GHR, CACNA1S, COL6A2, PIGT, INSR, HARS1, ITGB3, CLCN2, IL17RD, LEMD2, JPH1, VAMP1, ALDH18A1, GFI1B, IFNG, LHCGR, ANO5, MSTO1, DNM1, TET3, CFI, NR2E3, PRPH, KISS1R, SCNN1G, SUFU, SOST, FH, GRIN1, ROM1, OPA1, YARS1, RDH12, ADAR, PARN, SDC3, SOD1, MYH11, SCN4A, ROR2, EPCAM, SDHB, PEX6, DMXL2, PROS1, ACD, STXBP1, SLC36A2, FOXE1, WNK1, TTC21B, SCN5A, IL6ST, CEBPE, TBX4, SYNE1, ITGA2B, MAB21L2, CLPB, MYLK, FLI1, KCNE1, MLH1, SLC12A2, LBR, ALPL, GDF5, ACTA1, MFN2, PTPN22, GHRL, RTEL1, VWF, ABCC9, SYT2, LAMB3, PIEZO1, WDR11, PIK3R1, DCTN1, RIPK1, TREX1, FLNB, SAMHD1, CILK1, SLC2A2, BUB1B, BSCL2, GLRA1, TWNK, PROC, IRF8, MEFV, SDHA, COL9A1, PSAP, GATA5, VHL, TBC1D24, CYP11B1, TWIST2, C19orf12, SPTA1, SCNN1B, ORAI1, UNC45B, DCHS1, SPG7, MC4R, CAPN3, EIF4A2, FCGR2A, GUCY2C, KCNQ1, LMBR1, APOE, PRODH, GUCY2D, MINPP1, STAT1, SCO2, IHH, RRM1, KLHL24, UCP3, SCNN1A, ZFP57, WARS1, KITLG, LIPC, EXT2, BEST1, RIPOR2, HBB, NPR2, GRN, TTN, RAX2, LDLR, B2M, APOA1, REN, NR0B2, MTHFR, EPHX2, LRP5, FOXE3, SPTBN2, TBX6, NEFL, REEP1, TGFB1, FGF23, DDR2, KRT74, LMNA, FOXI3, CFTR, LIM2, COL1A2, UFSP2, PRDX3, COL9A3, MSH2, AGRP, KRT10, EPO, FLG, PPARG, SOX18, OTULIN, CEACAM16, HAL, ATAD3A, NOP10, TNNT1, RARB, LRSAM1, SLC33A1, ARL3, THRB, PKLR, CRYBB3, AIPL1, HTRA1, CNNM2, COPB2, MYH3, MYBPC3, DSP, RNF213, BFSP1, HSPD1, ENPP1, SLC34A1, SLC2A9, LPL, TCF12, CARD11, ELMOD3, SLC7A9, SEC23B, CDH11, RELN, GDF1, CASR, MYL11, PRRX1, GP1BA, GCM2, GRIK2, PRX, PDE10A, DSG2, CAV1, BMP2, PROM1, COL7A1, SLC12A6, DNM2, ALX4, SLC39A14, SPTSSA, DZIP1, INS, KCNJ13, ADGRV1, IKBKB, RAC2, ALB, GDAP1, GBA1, SLC6A5, COL6A1, POT1, ABCC8, KCNJ11, RAD21, EVC2, POLG, SFTPA1, MARS1, GJC2, CPA6, MYPN, COL11A2, PLG, PAX3, MYL2, CFAP43, MYH7, LMAN2L, EDN1, DSG1, COL12A1, PDE6H, ESPN, HLA-DQB1, ENAM, TCF3, HPD, DNM1L, GDF6, CRB1, COCH, APOA2, GPR161, SLC16A1, CDH2, SERPING1, ATM, GH1, ATP6V0A1, PPP1R17, SLC37A4, DHX37, VKORC1, TECTA, LRP4, PMP22, CCDC88C, KLHL3, TFG, PDX1, PRLR, PTH1R, AIRE, WNT4, THPO, CD46, ITPR1, SLC2A1, CRYBB1, SLC25A4, CDSN, CPOX, BLVRA, FOXN1, PIK3CD, ERCC6, C5, AP1G1, RP1L1, PLCB4, TCAP, IMPG1, MPL, LMNB2, TYR, PERP, CARTPT, COL18A1, NRL, POLG2, ANTXR1, NAGLU, GLS, SCN1B, HEPACAM, COG4, STT3A, GCH1, F11, DCC, NARS1, ACAN, FGA, ELOVL4, TICAM1, ACKR1
